Paper: PMC5780482
Source: Rummagene, which extracts columns of genes from supplementary tables. Genes are given as human symbols even where the study used another organism, and not in the table's order.

Column: 41598_2018_19624_MOESM2_ESM.xlsx-Candidate_proteins-Gene_names
Caption: Supplementary Dataset 1
Genes (69): UBE3C, CEMIP, ARMC9, KDELR1, TIMCC, CRIM1, NAE1, STING1, XPO7, ITGA11, UBE2M, ABHD10, SLFN5, RBX1, PPIC, DRG1, GLMP, CRKL, COPS7B, COL1A1, ARHGDIB, CYGB, DAB2, PUF60, PCNA, EIF2B1, EPN1, TNS1, COL5A1, LYPLA1, HBS1L, HSD11B1, COL1A2, COL3A1, SRP68, DNAJC7, CTIF, DCLK1, HERC4, MRPL30, SLIRP, COL6A3, SLC25A4, COXFA4, LEMD2, TAOK2, LAMB2, TM9SF4, APRT, FAM162A, NIPSNAP2, TRIM23, RANBP2, SLC25A20, ITM2B, CPT2, MAP1S, FYCO1, STAR, PLAT, GOLGA2, PTK7, GORASP2, COL6A2, HMOX2, LOX, TFPI2, HEG1, VASP
